Paper: PMC3795173
Source: Rummagene, which extracts columns of genes from supplementary tables. Genes are given as human symbols even where the study used another organism, and not in the table's order.

Column: 2012-380.nxml--Class
Caption: of functional HDAC enzymes (HDAC1 to HDAC11) that are targeted by different HDAC inhibitors (**Table 1A**)  Classification of classic histone deacetylases (HDAC)HDAC1Nucleus and cytoplasmNucleusHDAC4HDAC6HDAC11
Genes (6): ST6GALNAC4, HDAC7, HDAC9, HDAC5, HDAC10, HDAC2
